Paper: PMC5908307
Gene lists read by software from the paper's tables and supplementary files (Rummagene). Names were converted to human gene symbols, whatever the organism studied; row order is not kept.

Column: oncotarget-09-17078.nxml--Gene
Caption: Table **1**  Frequency of allelic loss, copy number increase (gain or amplification) and amplification (cut-off 2.0) by MLPAWRNNRG1DUSP26UNC5DZNF703FGFR1FNTAPRKDC8p128p12 onlytransitiontransition only8p118p11 only8p11-12
Genes (8): NRG1 DUSP26 FNTA WRN ZNF703 PRKDC UNC5D FGFR1
